Paper: PMC12167406
Source: Rummagene, which extracts columns of genes from supplementary tables. Genes are given as human symbols even where the study used another organism, and not in the table's order.

Column: 12672_2025_2965_MOESM1_ESM.xlsx-S2-Table_S2_A_total_of_26_m6A_regulators_used_in_our_study
Genes (25): YTHDF2, ALKBH3, WTAP, FMR1, ZC3H13, HNRNPA2B1, YTHDF1, HNRNPC, METTL14, EIF3A, YTHDC1, METTL3, IGF2BP3, CBLL1, YTHDF3, FTO, ALKBH5, RBM15, RBM15B, VIRMA, IGF2BP2, ELAVL1, IGF2BP1, LRPPRC, YTHDC2

Column: 12672_2025_2965_MOESM1_ESM.xlsx-S3-Unnamed_1
Genes (767): MGAM, BST2, FCER1A, CD180, FCRL3, KLHL21, SIK1, RRP12, ATP6V1A, ALDH3A2, CD3G, ELMO2, LIPA, IL17RA, DAPK2, FZD2, MBP, RARA, ABCD1, FCRL4, MAGED1, PTGS1, CSE1L, FUT5, DLC1, GLS2, LAMC1, CHRM3, TNFRSF17, UQCRB, BST1, CD86, MARCKSL1, BRIP1, THUMPD2, CREB3L4, KLHL7, LGMN, TNFRSF6B, NRP1, LST1, SYNM, AHCYL2, DCAF12, CYTH1, FPR1, CTBS, IRAG2, MOCOS, CCL26, GSS, EGR3, CTSZ, SLC15A3, NRP2, DAB2, TRAF1, CD70, TRADD, TACSTD2, RAB1A, CASP3, FCGR2B, GAB3, STAT5A, WIPF1, ATIC, SLAMF9, MMP12, TREM2, LAMP3, CREB1, KLRC1, MPZL1, TIGIT, BTN3A2, FCRLA, KIR2DL2, RYR1, PGGHG, BCL2, NCR1, SIGLEC14, CPM, CDHR1, AMT, ADAM28, CDH3, SMCO4, PRDX1, PELO, NCR2, FCN1, LCK, ALDH9A1, SP100, CRTAM, DOC2B, PLEK, HAL, PLA2G4A, IFITM2, ISM2, HSD11B1, CD1D, ADAMTS12, DOCK9, B3GALNT1, CD7, CD302, UPP1, RAET1E, PNOC, RAB38, C1orf54, ITGAL, FCRL1, LILRA5, GPR25, IL10RB, ITIH2, SLC6A4, CFP, SLC25A37, RRAGD, ESCO2, CLCN5, FN1, ATP10D, LRRC42, RAB27B, TMBIM6, GPR18, SLC18A2, BTNL8, FCER1G, USP9Y, PROK2, SELP, CCL21, HEY1, TPK1, DPYD, CAMTA1, MAK, GNG7, ATP5F1A, CMKLR1, GPR137B, LTK, MICB, HDC, SOX5, KIR2DS1, CCR9, KIRREL3, ACTG1, AIM2, C3AR1, CAPG, NTRK1, ABCA1, WNT5B, SIRPG, CLTB, CARD8, COL4A1, BBS12, KRT86, ILDR1, GSTA4, FBXO30, FPR2, MYC, CLIC2, RPS7, CHST15, UBASH3A, TNFAIP2, CD101, GRIN1, ARHGAP15, RGS1, IGF2, CLIC3, CCL13, GIPR, FCRL5, RPS9, EIF3M, PDCD6, EXO1, FYN, FTL, FGF2, PKD2L2, CCL1, RDX, NEFL, PDCD1, TREML4, RBMS3, CFL1, L1CAM, ADAM12, SIGLEC6, MS4A1, GLIPR1, FCAR, CCNB1, NOL11, ATP6V1B2, FSTL1, NIBAN3, CXCR6, HS3ST1, FKBP4, CD3D, CDC25C, CCNA1, FADD, STAC, PDCD1LG2, SNURF, VCAM1, CSF1R, NFATC2IP, NFKBIA, CD68, IL32, ACP5, CSF1, RNF141, GREM2, PRC1, ADGRE3, HTR2B, CCL14, TEX264, HLA-DPA1, CD300LB, COL23A1, ASB2, BIRC5, DEPDC5, IFI16, LCORL, MARCO, ASGR1, NDUFB9, CD38, MC5R, COL5A3, NR4A3, CD37, CXCR4, CMA1, IVNS1ABP, GPT2, HLA-DQA2, S100A9, SLA, ATM, GBP3, CD27, ERBB3, BCL2L1, HLA-DMB, HLA-E, S100A12, SIT1, ITGB4, GMPR, IL17RE, CCNA2, LTC4S, GZMA, AXL, DDX17, IL17RC, OSBPL1A, DAXX, ATP5F1B, IDH3A, CD79B, DACH1, ABAT, RETNLB, B3GALT2, KIR3DL1, LGALS1, ULBP1, FUT4, MPL, SELL, CCT6B, CCL23, KLF5, SH2D6, COX7A2L, GPRC5C, CLEC5A, FABP5, CD22, CD69, C1orf162, CLEC17A, MMD, HLA-DPB1, LSP1, EIF1, MMP25, NAA16, ANXA5, IL21R, SAMSN1, ICAM2, BTN2A2, TIMM13, KNTC1, P2RY10, RCSD1, MICA, FCGR1A, RALB, MRC1, C1GALT1C1, LDB3, ITGB2, REPS1, CYRIA, NME8, HDGFL2, ATP5MG, AHCYL1, TNFRSF1A, KLRG1, SAV1, IL17F, GASK1B, STAP1, CSTA, ACTN4, TREM1, PTGIR, FOSL1, SLC7A7, CDK5R1, FLT3LG, CRTC3, SMAD4, LRRC32, KIR2DL3, ADAM8, ITK, ICAM3, RETREG1, NCAM1, SDCBP, FZR1, PDE4B, CD109, CD209, ZEB2, CCL20, ITGA9, RTKN2, ALDH1A2, EIF4A1, CYP27A1, RNF128, LRP1, GZMH, ADCY9, LONRF3, BACH2, CFHR3, IL3RA, BMI1, CTPS1, GUSB, GATA3, CR2, ANKRD22, IL5RA, CD151, CPA3, ADAMTS3, CTSD, HAVCR1, GRB2, STEAP4, AHNAK, CDA, C1QB, FOSB, TNFRSF10C, NOS2, ETS1, BIRC3, RNF125, CLEC10A, IFT80, CD84, GPR183, CFLAR, NKG7, EXOC6, TYRO3, TOGARAM2, CHST12, CD36, EMP3, C2CD4B, GM2A, ARHGAP10, ENTPD5, FOXP3, TLR8, FRMD4A, HNMT, KIF11, CCL18, CSF3R, ADGRE1, CD63, LILRB5, CASP5, PHRF1, COL4A4, FCGR2A, P2RY14, RNASE2, CLEC7A, GPR65, HSPA4, ARL1, ENC1, GABARAP, DAB1, CREB5, CETN3, CXCR2, VIM, UBD, GEMIN6, GNLY, IL18BP, IKZF1, TNFSF14, DNAJC12, DAPP1, TXNIP, CD33, CD40, CXCR1, PSAP, CAVIN2, IARS1, HELLS, FCRL6, DUSP6, IRF1, AICDA, GPX1, RPL37A, CYP27B1, CEACAM3, ITGA2B, DDX55, MAPK7, AMPD2, SIGLEC7, HLA-DQA1, RUBCN, LMNB1, KRT23, CYBB, AKNA, RPS24, KANK2, CDKN3, NUF2, TMPRSS3, CD59, NCOA4, AQP9, ZCRB1, HSPB6, SIGLEC9, LAIR2, TMED2, TBX21, FGF7, PLAU, ST8SIA4, AKR7A3, CSF2RA, SIRPA, FRAT2, GFPT2, OGT, OFD1, DPP4, STAT5B, MDH1, BLK, CSRP2, PRSS23, CCR5, TRAT1, SCG2, METTL21A, GZMM, CD47, FERMT3, CNPY4, CDK5, CD52, FGF18, F11R, LAMP2, IGFBP5, CAPZA1, TIPIN, CLEC4A, ENG, ABCB1, AKT3, MS4A2, DAZAP2, HS2ST1, CCL4, HIVEP2, PSAT1, CD300E, BCL11B, S100A8, ABHD3, BASP1, NUCB2, PQBP1, ITGA4, CNR2, ZAP70, KIR2DS4, IL4R, PARVG, B3GAT1, LIME1, CD6, ARHGAP25, PILRA, ALOX15, EXOSC9, TAL1, PTGES2, INPP5F, PTGS2, FES, CDC7, TCL1A, MLST8, CD160, FCGR3B, GPSM3, PTRH2, CBX6, SRA1, CD207, EZH2, SIGLEC10, CA2, FST, RGS16, SELE, PTGER2, INKA2, FFAR2, CCR7, ENPP1, YBX2, CCL3L3, PKM, HUNK, KRT80, HRH1, XRCC6, GZMK, FCRL2, NPL, IL26, BCL6, ACAP1, TRAF3IP2, FASLG, ACTR3, CRTC2, SPIB, CYLD, GPR27, P2RX5, UPK3A, DBNL, PTGDR2, CNR1, DAPK1, EVI5, XPO6, DUSP2, DARS1, ITGAM, CD2, HAPLN3, AIF1, C1QC, APOL3, C5orf15, CSTB, HSPA6, MMP15, CEBPA, ADRM1, DHFR, PORCN, ANK1, DYRK2, CEACAM8, VNN2, THBD, ST3GAL6, DYNLL1, S100A4, DLEU7, PSMC4, MS4A6A, HIGD1A, MSRB1, CCDC88A, FABP1, AHSA1, RUNX2, RNASE3, CSF2, ABTB1, SIGLEC8, SIGLEC1, CD72, MFAP3L, CD300LF, IL17C, CD19, IL1RN, HLA-DOB, AQP3, KLRF1, PIK3IP1, TNIP2, CD96, DGKH, NCF1, GATA2, GATM, SKAP1, TLR9, DRC2, CALD1, CD55, PDE6C, DUSP14, ADA2, PNPLA6, CCL3L1, ELMOD3, CD200, CENPF, GDE1, CD4, GNAI1, DLL4, CD14, CRYBB1, RHOA, VNN1, PDIA4, SPP1, TRIB2, PDPN, TFEC, SERTAD2, KDM4C, CD8A, CCL5, STAB1, SLC35B3, STX4, C2CD4A, KIR2DS2, C5AR2, EMP1, FCGR3A, TOX4, CASQ1, KIR3DL2, CDC5L, SEC14L1, UBA52, TAGAP, SH3KBP1, IL2RB, ASGR2, IL12A, TREML1, CLEC9A, RAE1, IL23A, CCR2, HK3, SIGLEC5, FURIN, KIR2DL1, ITGB1, F13A1, CD3E, ZCCHC2, SETD7, APOBEC3A, NOTCH3, FUCA1, PDGFRL, TNFRSF11A, IL17A, HDAC9, IL34, MYL6B, MAN1B1, CD53, FCGR2C, SPCS3, ALCAM, HOXA1, MICAL3, CD83, CLEC1A, GLUD1, BZW2, IGSF6, ACADM, CNPY3, F12, CXCL1, CLEC4C, CD48, IGF1, KIR2DS5, CSNK2A2, SORL1, HVCN1, CDH2, MINPP1, METRNL, TSLP, CTSG, MNDA, SFXN3, PHLDA1, CTSS

Column: 12672_2025_2965_MOESM1_ESM.xlsx-S4-Table_S4_Spearman_correlation_analysis_of_the_26_m6A_regulators_in_the_four-cohort_HCC_dataset
Genes (25): YTHDF1, FMR1, METTL3, IGF2BP1, FTO, ELAVL1, YTHDF2, METTL14, YTHDC1, VIRMA, ALKBH5, WTAP, IGF2BP2, ALKBH3, RBM15, YTHDC2, RBM15B, METTL16, LRPPRC, IGF2BP3, HNRNPC, HNRNPA2B1, EIF3A, YTHDF3, ZC3H13

Column: 12672_2025_2965_MOESM1_ESM.xlsx-S4-Unnamed_1
Genes (24): YTHDC1, IGF2BP1, EIF3A, RBM15, METTL14, YTHDF3, LRPPRC, YTHDF1, VIRMA, IGF2BP2, RBM15B, HNRNPC, YTHDC2, YTHDF2, METTL3, CBLL1, METTL16, WTAP, FTO, FMR1, ZC3H13, IGF2BP3, ELAVL1, HNRNPA2B1

Column: 12672_2025_2965_MOESM1_ESM.xlsx-S7-Unnamed_1
Genes (118): FSTL3, WNT5A, HLA-DRB1, IFIT3, TAP1, HLA-A, PXDC1, TNFRSF9, ADAM19, IFIT2, IRF7, CD40LG, FAP, FOXF1, CD226, PDCD1LG2, SOX17, LOXL2, CD8A, IGFBP3, HLA-DOB, AXL, ISG20, HLA-F, HLA-E, TWIST2, CD27, HSPB1, SOX9, GATA6, TNFSF8, DDX4, NECTIN3, CD244, HLA-DQA2, BTLA, CLDN7, IFIT1, ICOSLG, HLA-DQA1, CD58, GZMA, CD28, GPR146, HAVCR2, HLA-DQB2, TNFSF14, CTPS1, CD160, ICOS, ZEB2, TNFSF10, TNFSF15, HLA-DQB1, HLA-DPB1, SEMA7A, CLDN3, CD274, TIGIT, TNFRSF4, ACTA2, CD2, HLA-DRB5, TAGLN, HLA-DMB, HLA-C, ROR2, TAP2, TNFSF9, TNS1, MX2, TGFBI, LAIR1, CCN2, TBX21, VSIR, SH3PXD2A, CNN1, CDH5, TWIST1, ADAM12, HLA-DMA, TNFSF18, GZMB, TNFRSF8, AHR, CLDN4, RFLNB, PDCD1, TNFRSF25, CTLA4, LAG3, LGALS9, HLA-DRA, SELP, HLA-DOA, B2M, IFNG, HLA-B, SLAMF1, CXCL10, TPM1, HLA-DPA1, COL4A1, CD40, RSAD2, MX1, ZEB1, VIM, CD70, CDH1, TEK, SOX18, TNFRSF18, PRF1, CXCL9, ACTG2, TNFSF4

Column: 12672_2025_2965_MOESM1_ESM.xlsx-S8-Table_S8_Prognostic_analysis_of_861_m6A_modification-related_DEGs_using_a_univariate_Cox_regression_model_and_Kaplan-Meier_analysis
Genes (854): SCMH1, USP21, RAMP3, NSD2, MBOAT7, NCAPG, METAP2, CTHRC1, SLC26A6, CCAR1, ATP1A1, RTL8C, FBXL7, ANLN, RACGAP1, ESPL1, GDPD1, GART, NPC1, FABP5, ZBTB12, ZNF195, HSPA14, SAC3D1, IGFBP3, TBC1D16, CENPK, AGFG1, CWC27, SEPHS1, PYGB, MAP3K7, TMEM87B, STRN4, PI4KB, TAT, BCOR, SNX6, NCAPH, PPT1, KDM5C, ENOPH1, SMARCD1, TRIP13, PLK4, KIF11, WDR4, MEX3C, DCAF7, LBR, GTF2H1, GMFB, FTCD, DHRS1, CENPA, CORO1C, KIFC1, CCT5, NFXL1, CCNB1, TROAP, ABI2, PARD6B, ILF2, CFHR3, HDAC11, HJURP, CYP2C9, SMC4, SLC39A1, RALY, DBF4, LCAT, SLC75A1, PAFAH1B3, HMGB2, VPS72, RNF8, HDAC1, WDHD1, SELENON, PLK1, HDAC2, KIF20B, HLTF, RIC8A, VHL, NPEPPS, BAK1, CDC6, SNX5, CDT1, GAS2L3, PHLDA2, MMD, BRPF1, SLC26A11, SLC35B2, ZFC3H1, PRMT3, MCRS1, SNRNP40, SLC16A3, RGS19, SSR1, RNF34, MSH2, LYAR, RBM12, SLC2A2, CLIC1, WDR76, WASF2, BCAT1, FAM241B, TMEM164, DCAF16, GTPBP2, COIL, CLSPN, RPAP3, GPLD1, TBL1XR1, ARL2, EDC3, HNRNPL, KPNB1, CCNF, XRCC2, RAP1GAP, MARK2, AURKA, CHFR, SFN, PPAT, ENO2, ADAM17, NOP56, DSN1, MTMR2, VRK2, C4orf46, PPIL1, SH3PXD2B, CDK16, PRIM2, SMS, KRABD3, CEP72, RPL17, SLC41A1, HSPA13, RRM2, CCT3, IMPDH2, CDC123, CCNA2, MPV17, STARD5, NUP155, KCTD6, PHF5A, CCDC28B, UBE2D1, B4GALT5, E2F7, MCM3, RAB42, VPS35, CALU, PPARG, TULP3, BTBD3, KIF3C, TCF3, MYBL2, PPM1G, IQGAP3, ASNS, WNK1, BCL2L12, SLC30A6, KIF2A, LPCAT1, SLC39A10, STIP1, SUPT3H, RBM17, MAPK7, NUP85, UPF3B, NXPH4, MTHFD1L, TBP, CHD1L, LMNB1, MAPKAPK5, MELK, POLR2D, CEP170, MAPRE1, BLTP2, CENPQ, CDKN2A, YDJC, DCK, LAMB1, RNF24, KHDRBS1, EIF2S2, MACIR, RALA, RCAN3, NEK2, ACLY, CANT1, COPB1, KIF14, E2F5, SANBR, XPO5, RAB35, LAPTM4B, FAM24B, PPP4R1, TOPBP1, DVL3, ZBTB40, GPD2, SKA1, HNRNPH1, DSCC1, NUF2, STX7, TSEN54, TOP2A, KHDC4, KLHL23, DOCK7, ESR1, RAP2A, FUNDC1, MRPL9, C20orf96, EXOSC3, GTF2H3, STMN1, PPHLN1, CDC7, GORAB, PGBD1, LRCH3, CAPRIN1, EHMT2, TM9SF4, MED22, STK39, CDC25A, SSRP1, SPINDOC, KIF4A, CSE1L, COMMD2, MARCKSL1, DARS2, CMTM7, ANKRD24, FRAT2, HNRNPA3, USP39, XRCC3, CUEDC1, FOXM1, C8B, SLC38A1, GPR107, SUV39H2, DIAPH3, STX3, SLC22A15, SPC25, RNF2, CDCA4, MRE11, CCT2, TAF4, GYG1, TCOF1, RNF26, RAN, CBX3, PBK, SMOX, STIL, TTK, SKA3, EFTUD2, DUSP12, RCC2, DYM, SNX7, FNDC3B, AP1M2, SMARCC1, CPSF6, SRI, LIN28B, ST6GALNAC4, SLC4A2, UTP18, NEU1, GINS3, LRRC1, FANCL, PFN2, YWHAZ, DDX11, NRBP1, CDCA5, SOX4, MTBP, CDK1, RNF157, DR1, PTGES3, DDX52, STT3A, HAUS1, OLA1, NDRG1, SLC39A6, CYRIB, ETV5, TRMT6, E2F8, CEP78, ACIN1, RANGAP1, ASPM, EIPR1, VPS37C, XPOT, BUB3, YWHAQ, LUC7L3, BRD9, OBI1, SCAMP3, CKLF, SPATS2, KPNA2, IFT172, ATP1B3, GGA3, CDC20, NUP107, MCM10, ATP13A2, NAA40, PCNP, PHF19, UBXN2A, UBA2, IGF2BP3, TUBA1C, NAP1L4, IRAK2, CAPZA1, DDX50, NHSL3, GPSM2, CASP2, HIF1A, CCNE2, ZIC2, RIPK2, UNC119B, ZNF605, FAIM, ACACA, PCLAF, EED, ZNF792, G2E3, ACTL6A, CCDC97, CENPM, ADAM9, UPB1, HOMER3, CEP55, TCF19, TCTN2, CSNK1D, MMP1, FANCD2, SLCO1B1, PMAIP1, POLQ, CDK4, ADSL, WDR62, PAQR4, NPM1, NEIL3, BMPR1A, MAFG, INCENP, CHAF1B, TMEM43, RAD51, SLC35A2, PON1, ATP11A, SPP1, EEF1E1, B4GALT4, CYREN, KIF2C, APOC1, PHF10, SLC25A19, PKIB, ABHD3, NRAS, ARPC2, H2AX, TEDC2, DNAJC5, KDELR3, DMGDH, POLA2, AMD1, MAPK3, NCKAP5L, PARD3, EIF3B, DEPDC1B, KIF18A, JPT1, MAD2L1, THOC5, UBE2E1, PLEKHH1, ITGB5, CKAP5, MASTL, RPN2, TOMM34, PA2G4, ACTG1, AGR2, ANAPC7, METTL9, LIN9, FUCA2, FBXL19, EME1, KDM1A, CENPO, HMMR, TMSB10, CHORDC1, CAD, NUP205, HAUS6, UBE2T, MAVS, MLLT10, RBL1, ANXA5, TFF2, CENPH, STARD3NL, DHX37, DCLRE1B, AGRN, DDX27, POLR3C, LECT2, LRP11, BUB1, RNFT2, SPPL3, SASS6, GRB2, SPAG5, CENPI, CENPW, NCSTN, PACC1, DHRS13, TUBA1B, SNRPD1, MMP7, IMPDH1, RAD51AP1, RIT1, STK4, GIT1, MAML1, PRKAR2A, UCK2, RFC5, RIOK1, ZNF581, BIRC5, TIMCC, ZNF207, FMNL2, YWHAH, ZNF532, CCDC112, PDCD11, DLGAP5, MARCKS, TCP1, KIF23, ELMO2, PRC1, GTF3C3, TIPIN, IFT52, SMG5, TDG, MKI67, NPAS2, BAMBI, TRIM28, SMNDC1, TTC36, CENPF, CCDC93, HAUS2, GMEB2, HNRNPH3, MYL6B, DNA2, CCDC6, MTCH1, CDCA2, GYS2, PRMT1, QSER1, PIF1, PNMA1, CDV3, XPR1, PSRC1, GINS1, KIF20A, SOCS7, LIMK1, KIF15, FBXO5, G6PD, ANAPC5, KCTD10, CDCA3, E2F6, DTNBP1, DAGLA, SLC10A1, PRKCD, CBX2, MKKS, G6PC1, MYO19, OIP5, ANAPC1, TUBG1, NEDD1, MAMSTR, ADH4, C5orf34, THUMPD2, CHEK1, S100A10, CSNK1E, MCM7, BZW2, LGALS3, TMC7, YEATS2, PRIM1, PDRG1, FMO3, TMEM165, ODC1, POF1B, UBAP2L, LSM2, CCDC34, SAE1, ANKRD52, PFKP, DRAM1, WDR6, PRCC, NTAQ1, KITLG, FDPS, ACTR3, IQCB1, ASF1B, MED15, KRT17, CAPG, NAP1L1, BCORL1, RANBP1, FUBP1, NOL7, FHL3, NDC80, NDRG3, CBFB, TRIM37, DYRK2, PLOD2, CCDC137, XRCC6, ESCO2, LHFPL2, RCL1, PRR11, DENND5A, TTF2, TLCD1, RPIA, CCDC88A, VPS33A, EFNA4, E2F1, ZFP64, AGPS, STK35, ECT2, MITD1, SMYD5, DENR, A1BG, SRPK1, GNPDA1, MRPS23, E2F2, TOMM40, CKAP2, DDX55, LLGL1, BDH1, MMS19, ZBED5, DNASE1L3, TMEM184B, NUP37, PDSS1, STXBP4, FANCE, ABCC5, PRPF38B, NT5DC2, FZD7, CKAP4, SLC9D1, DRG1, MTF2, USP27X, SLC36A1, ADH1C, SLC2A1, HROB, MACROH2A1, RNF145, CENPL, HRG, GPRIN1, IER3, IARS1, ILF3, SUMO2, ENAH, HCFC1, THOC1, DBF4B, CKAP2L, DTL, AGBL5, PGD, ARHGAP39, IKBIP, PLXNA1, RAB10, TRPC4AP, SLC22A1, SLC1A5, MCM2, WASF1, COPS7B, PCID2, MCM8, TRAIP, CPS1, GPN1, EXTL3, TET1, VRK1, SLC1A4, MID1IP1, NCDN, ZNF84, CNPY4, UTP20, NCF2, CDCA8, PYGO2, EGLN3, CEP250, TPD52L2, SUPT16H, AURKB, TTYH3, ZBTB26, HNRNPA2B1, RAD54L, SYNCRIP, BRI3BP, TMEM106C, CDC25B, VNN2, B3GALNT1, CFHR4, HNRNPM, BCAS4, IYD, MICALL1, ACTR2, DEPDC1, NCBP2, TAF1B, NUDT1, CXCL1, NCAPG2, TUBB, PIGU, MAP3K4, PKMYT1, ITIH1, CENPE, SFXN3, XRCC5, EZH2, SART3, ZWINT, PIGS, FLVCR1, DDX23, ZNF239, CLEC3B, ASRGL1, TACC3, CLCN2, NUP62, CDC25C, TIMELESS, ENTREP3, LARP4B, CSTPP1, EXO1, SESTD1, XRN2, BRIX1, CREB1, UNC5B, SPAST, CTSC, SF3B4, GTPBP4, ALDOB, EIF2S3, ERCC6L, TPX2, VASP, DTYMK, TMEM185B, UBE2N, WDSUB1, SSB, RAE1, SPRING1, HMGA1, GSDME, SPP2, H2AZ1, HTRA3, STXBP5, ACSL3, GPD1L, EIF4A3, NOL11, FEN1, BUB1B, NAT10, CSTF2, AFM, TRIM65, AGAP1, SCML2, NOP58, MMP9, PTTG1, HAUS5, MCM6, PFKFB4, TTLL4, NCAPD3, ATIC, BTBD10, CCT4, ANXA10, GTF3C2, VEGFA, POLD1, SHCBP1, UBE2Z, VPS26A, RFC4, PRKCI, CIT, LYSMD1, UBE2S, NUP43, CBFA2T2, ZBED4, SPC24, HSF2, EIF3D, PFDN4, PLCB3, CDCA7L, EPS8L3, GLDN, ARPC1B, LSM14B, SFPQ, CBX1, SNRPB, TYMS, ETV4, PABPC1, RECQL4, CA9, DCLRE1C, SMTN
